Paper: PMC2276515
Source: Rummagene, which extracts columns of genes from supplementary tables. Genes are given as human symbols even where the study used another organism, and not in the table's order.

Column: 1742-4690-5-24.nxml--Antigen
Caption: All 1**2**  Changes over time in the expression of cell surface antigens (p < 0.05) on PBMC from HIV+ individuals treated with highly active antiretroviral therapyCD2CD3CD5CD36CD95CD27CD28
Genes (6): CD2, CD27, CD28, CD36, CD5, FAS
